Paper: PMC9338509
Gene lists read by software from the paper's tables and supplementary files (Rummagene). Names were converted to human gene symbols, whatever the organism studied; row order is not kept.

Column: 12951_2022_1542_MOESM2_ESM.xlsx-Data_Iron_metabolism_qRT-PCR-Unnamed_1
Caption: in this published article and its Additional files (Additional file 1 and Additional file **2**)  Additional file 2: The excel file (.xls) shows all the data obtained from this research
Genes (6): IREB2, LCN2, SLC11A2, SLC40A1, SLC48A1, TFRC
